Paper: PMC4727098
Source: Rummagene, which extracts columns of genes from supplementary tables. Genes are given as human symbols even where the study used another organism, and not in the table's order.

Column: ol-11-01-0624.nxml--Unnamed_1
Caption: The results revealed that 9 of the 22 SNPs were associated with HCC (FPRP<0.20) (**Table III**)  Nine SNPs with combined allele P<0.05 and FPRP <0.20Associated geneVEPH1FZD4L3MBTL4PCDH9PRMT6LHX1KIF2B
Genes (7): L3MBTL4 VEPH1 KIF2B FZD4 PRMT6 PCDH9 LHX1
